Paper: PMC12379178
Source: Rummagene, which extracts columns of genes from supplementary tables. Genes are given as human symbols even where the study used another organism, and not in the table's order.

Column: JOCD-24-e70420.nxml-TABLE_1-Proteins
Genes (7): HEPHL1, CSGALNACT2, DEFA1, NDC80, SPHK2, PRDX1, HERC4
